Source: Rummagene, which extracts columns of genes from supplementary tables. Genes are given as human symbols even where the study used another organism, and not in the table's order.

Genes (39): ADGRF1, AHSG, APOA1, APOA2, APOB, APOC2, APOC3, APOD, APOL1, CA1, CA2, COL1A1, COL4A2, CYP27B1, DCN, ECH1, EIF4G3, ELN, EMILIN1, ERC2, FBN1, FUCA1, GSX1, HBB, HBZ, HKDC1, HSF1, IDNK, IGLL5, JCHAIN, LAMB2, LAP3, LOXL1, NPNT, PRTG, RBP4, SCN2A, SERPINA1, SERPINA7
Column: main.nxml--Protein_symbol
Caption: A complete list of all pairwise analyses is presented in Supplementary Tables II and **III**  Complete differential expression analysis between aortic pathologiesA1BGA2MAAMDCAARS1ABCA13ABCCBABCD1ABCF1ABHD14BABI3BPACAA1ACAA2ACADMACADVLACANACAT1ACAT2ACLYACO1ACO2ACOT9ACP1ACSF2ACSL1ACTA1ACTBL2ACTN1ACTN2ACTN3ACTN4ACTR10ACTR1AACTR2ACTR3ACYP2ADAM17ADAMTS2ADAMTSL1ADAMTSL2ADAMTSL4ADARB1ADD1ADD3ADGRF1ADH1BADH5ADIPOQADIRFADSLADSS1AEBP1AFMAGLAGRNAGTAHCYAHCYL1AHNAKAHSGAIFM1AIMP2AIPAK1AK2AK3AK4AK7AKAP12AKR1A1AKR1B1AKR7A2AKR7A3ALADALBALCAMALDH1A1ALDH1B1ALDH1L1ALDH2ALDH6A1ALDH7A1ALDH9A1ALDOAALDOCALMS1ALOX15BAMBPAMIGO2AMNAMPD2ANGANGPTL2ANK1ANKRD31ANKS3ANP32BANTXR1ANXA1ANXA11ANXA2ANXA3ANXA4ANXA5ANXA6ANXA7AOC3AP1B1AP2A1AP2A2AP2B1AP2M1AP3B1AP3B2AP3S1APCSAPEHAPEX1APMAPAPOA1APOA2APOA4APOBAPOC1APOC2APOC3APODAPOEAPOFAPOHAPOL1APOMAPPAPPL1APRTAQP1ARCN1ARF4ARF5ARFIP1ARG1ARHGAP1ARHGAP11AARHGAP31ARHGAP40ARHGAP9ARHGDIAARHGDIBARHGEF37ARL6IP5ARL8BARMC5ARNTL2ARPC1AARPC1BARPC2ARPC3ARPC4ARPC5ARPC5LASAH1ASNAASPHASPNASS1ATAD2BATICATL3ATOX1ATP1A1ATP2A2ATP2B4ATP5F1AATP5F1BATP5F1CATP5F1DATP5MEATP5MFATP5MGATP5PBATP5PDATP5PFATP5POATP6V1AATP6V1B2ATP6V1E1ATP6V1HATP8A1ATRAXIN1AZGP1B2MBAG2BANF1BASP1BBS9BCAMBCAP31BCL10BDH2BGNBLMBLMHBLVRABLVRBBNC2BPGMBPNT1BRK1BSGC11orf54C11orf96C1orf198C1QAC1QBC1QCC1RC1SC2C22orf23C2orf78C3C4AC4BC4BPAC4BPBC5C6C7C8AC8BC8GC8orf74C9CA1CA123CA2CA3CAB39CACNA2D1CACYBPCALD1CALRCALUCAMK2GCAND1CANXCAP1CAP2CAPGCAPN1CAPN2CAPNS1CAPZA1CAPZA2CAPZBCARD10CASKIN2CASP8CASTCATCATSPERGCAV1CAV2CAVIN1CAVIN2CAVIN3CBLN2CBR1CBR3CCAR1CCDC158CCDC194CCDC25CCDC6CCDC69CCDC80CCN3CCSCCT2CCT3CCT4CCT5CCT6ACCT7CCT8CD109CD14CD151CD163CD34CD44CD47CD59CD5LCD81CD9CD97CD99CDC25CCDC37CDC42CDC5LCDH1CDH13CDHR3CDK5RAP3CDKN2AIPCELSR3CENPECES1CFBCFDCFHCFHR1CFHR2CFHR5CFICFL1CFL2CFPCHCHD3CHD8CHMP2ACHMP4BCHST14CHTF18CILP2CIRBPCISD1CKAP2CKAP4CKBCKMCLEC11ACLEC3BCLIC1CLIC4CLTACLTBCLTCCLUCMA1CMBLCMPK1CMYA5CN166CNBPCNDP2CNN1CNN2CNN3CNPY2CNRIP1CNTN1COASYCOG5COL12A1COL14A1COL15A1COL18A1COL1A1COL1A2COL21A1COL3A1COL4A1COL4A2COL4A3COL6A1COL6A2COL6A3COL7A1COL8A1COLGALT1COMTCOPACOPB1COPB2COPG1COPS5COPS6CORO1ACORO1BCORO1CCOTL1COX4I1COX5ACOX5BCOX6B1COX6CCOX7A2CPCPA3CPB2CPNE1CPNE3CPPED1CPQCPXM2CREG1CRIP1CRIP2CRKCRKLCRLF1CRPCRYABCRYL1CRYZCSCSDE1CSKCSPG4CSPG5CSRP1CSRP2CSTBCTGFCTHRC1CTNNA1CTNND1CTPS1CTSBCTSCCTSDCTSFCTSGCTSZCTTNCUL9CUTACXCL12CXCL16CYB5R1CYB5R3CYBRD1CYCSCYFIP1CYP20A1CYP27B1CYP2C8DAAM2DAD1DAG1DARS1DBIDBN1DBNLDCNDCPSDCTN1DCTN2DCTN3DDAH1DDAH2DDB1DDOSTDDR1DDTDDX1DDX25DDX39BDDX3XDDX6DECR1DESDHAKDHRS7DHX37DHX9DIABLODKK3DLATDLGAP1DLSTDMDDNAH5DNAH9DNAJA2DNAJB11DNAJB4DNM1LDNPEPDNTTIP1DNTTIP2DPP3DPTDPYSL2DPYSL3DRAP1DSCAMDSPDSTDSTNDTWD2DUSP3DUTDYNC1H1DYNC1I2DYNC1LI1DYNC1LI2DYNLRB1ECH1ECHS1ECM1EEA1EEF1A2EEF1B2EEF1DEEF1DP3EEF1GEEF2EFEMP1EFEMP2EFHD1EFHD2EFL1EGR4EHD1EHD2EHD3EHD4EIF1EIF2AEIF2B1EIF2S1EIF2S3EIF3AEIF3FEIF3IEIF4A1EIF4A2EIF4A3EIF4BEIF4G2EIF4G3EIF4HEIF5EIF5AEIF6ELANEELAVL1ELNELOBEMDEMILIN1EMILIN2EML2EML3ENAHENAMENDOD1ENGENO1ENO2ENOPH1ENPP1ENPP2EPB41L2EPDR1EPHX1EPPK1EPRS1EPS15L1EPS8L1ERBINERC2ERHERI1ERLIN2ERO1AERP29ER [...]

Genes (1809): A1BG, A2M, AAMDC, AARS1, ABCA13, ABCD1, ABCF1, ABHD14B, ABI3BP, ACAA1, ACAA2, ACADM, ACADVL, ACAN, ACAT1, ACAT2, ACLY, ACO1, ACO2, ACOT9, ACP1, ACSF2, ACSL1, ACTA1, ACTBL2, ACTN1, ACTN2, ACTN3, ACTN4, ACTR10, ACTR1A, ACTR2, ACTR3, ACYP2, ADAM17, ADAMTS2, ADAMTSL1, ADAMTSL2, ADAMTSL4, ADARB1, ADD1, ADD3, ADGRF1, ADH1B, ADH5, ADIPOQ, ADIRF, ADSL, ADSS1, AEBP1, AFM, AGL, AGRN, AGT, AHCY, AHCYL1, AHNAK, AHSG, AIFM1, AIMP2, AIP, AK1, AK2, AK3, AK4, AK7, AKAP12, AKR1A1, AKR1B1, AKR7A2, AKR7A3, ALAD, ALB, ALCAM, ALDH1A1, ALDH1B1, ALDH1L1, ALDH2, ALDH6A1, ALDH7A1, ALDH9A1, ALDOA, ALDOC, ALMS1, ALOX15B, AMBP, AMIGO2, AMN, AMPD2, ANG, ANGPTL2, ANK1, ANKRD31, ANKS3, ANP32B, ANTXR1, ANXA1, ANXA11, ANXA2, ANXA3, ANXA4, ANXA5, ANXA6, ANXA7, AOC3, AP1B1, AP2A1, AP2A2, AP2B1, AP2M1, AP3B1, AP3B2, AP3S1, APCS, APEH, APEX1, APMAP, APOA1, APOA2, APOA4, APOB, APOC1, APOC2, APOC3, APOD, APOE, APOF, APOH, APOL1, APOM, APP, APPL1, APRT, AQP1, ARCN1, ARF4, ARF5, ARFIP1, ARG1, ARHGAP1, ARHGAP11A, ARHGAP31, ARHGAP40, ARHGAP9, ARHGDIA, ARHGDIB, ARHGEF37, ARL6IP5, ARL8B, ARMC5, ARPC1A, ARPC1B, ARPC2, ARPC3, ARPC4, ARPC5, ARPC5L, ASAH1, ASPH, ASPN, ASS1, ATAD2B, ATIC, ATL3, ATOX1, ATP1A1, ATP2A2, ATP2B4, ATP5F1A, ATP5F1B, ATP5F1C, ATP5F1D, ATP5ME, ATP5MF, ATP5MG, ATP5PB, ATP5PD, ATP5PF, ATP5PO, ATP6V1A, ATP6V1B2, ATP6V1E1, ATP6V1H, ATP8A1, ATR, AXIN1, AZGP1, B2M, BAG2, BANF1, BASP1, BBS9, BCAM, BCAP31, BCL10, BDH2, BGN, BKGD, BLM, BLMH, BLVRA, BLVRB, BMAL2, BNC2, BPGM, BPNT1, BRK1, BSG, C11orf96, C1QA, C1QB, C1QC, C1R, C1S, C1orf198, C2, C22orf23, C2orf78, C3, C4A, C4B, C4BPA, C4BPB, C5, C6, C7, C8A, C8B, C8G, C8orf74, C9, CA1, CA2, CA3, CAB39, CACNA2D1, CACYBP, CALD1, CALR, CALU, CAMK2G, CAND1, CANX, CAP1, CAP2, CAPG, CAPN1, CAPN2, CAPNS1, CAPZA1, CAPZA2, CAPZB, CARD10, CASKIN2, CASP8, CAST, CAT, CATSPERG, CAV1, CAV2, CAVIN1, CAVIN2, CAVIN3, CBLN2, CBR1, CBR3, CCAR1, CCDC158, CCDC194, CCDC25, CCDC6, CCDC69, CCDC80, CCN2, CCN3, CCN5, CCS, CCT2, CCT3, CCT4, CCT5, CCT6A, CCT7, CCT8, CD109, CD14, CD151, CD163, CD34, CD44, CD47, CD59, CD5L, CD81, CD9, CD99, CDC25C, CDC37, CDC42, CDC5L, CDH1, CDH13, CDHR3, CDK5RAP3, CDKN2AIP, CELSR3, CENPE, CES1, CFB, CFD, CFH, CFHR1, CFHR2, CFHR5, CFI, CFL1, CFL2, CFP, CHCHD3, CHD8, CHMP2A, CHMP4B, CHST14, CHTF18, CILP2, CIRBP, CISD1, CKAP2, CKAP4, CKB, CKM, CLEC11A, CLEC3B, CLIC1, CLIC4, CLTA, CLTB, CLTC, CLU, CMA1, CMBL, CMPK1, CMYA5, CNBP, CNDP2, CNN1, CNN2, CNN3, CNPY2, CNRIP1, CNTN1, COASY, COG5, COL12A1, COL14A1, COL15A1, COL18A1, COL1A1, COL1A2, COL21A1, COL3A1, COL4A1, COL4A2, COL4A3, COL6A1, COL6A2, COL6A3, COL7A1, COL8A1, COLGALT1, COMT, COPA, COPB1, COPB2, COPG1, COPS5, COPS6, CORO1A, CORO1B, CORO1C, COTL1, COX4I1, COX5A, COX5B, COX6B1, COX6C, COX7A2, COXFA4, CP, CPA3, CPB2, CPNE1, CPNE3, CPPED1, CPQ, CPXM2, CREG1, CRIP1, CRIP2, CRK, CRKL, CRLF1, CRP, CRYAB, CRYL1, CRYZ, CS, CSDE1, CSK, CSPG4, CSPG5, CSRP1, CSRP2, CSTB, CTHRC1, CTNNA1, CTNND1, CTPS1, CTSB, CTSC, CTSD, CTSF, CTSG, CTSZ, CTTN, CUL9, CUTA, CXCL12, CXCL16, CYB5R1, CYB5R3, CYBRD1, CYCS, CYFIP1, CYP20A1, CYP27B1, CYP2C8, DAAM2, DAD1, DAG1, DARS1, DBI, DBN1, DBNL, DCN, DCPS, DCTN1, DCTN2, DCTN3, DDAH1, DDAH2, DDB1, DDOST, DDR1, DDT, DDX1, DDX25, DDX39B, DDX3X, DDX6, DECR1, DES, DHRS7, DHX37, DHX9, DIABLO, DKK3, DLAT, DLGAP1, DLST, DMD, DNAH5, DNAH9, DNAJA2, DNAJB11, DNAJB4, DNM1L, DNPEP, DNTTIP1, DNTTIP2, DPP3, DPT, DPYSL2, DPYSL3, DRAP1, DSCAM, DSP, DST, DSTN, DTWD2, DUSP3, DUT, DYNC1H1, DYNC1I2, DYNC1LI1, DYNC1LI2, DYNLRB1, ECH1, ECHS1, ECM1, EEA1, EEF1A2, EEF1B2, EEF1D, EEF1G, EEF2, EFEMP1, EFEMP2, EFHD1, EFHD2, EFL1, EGR4, EHD1, EHD2, EHD3, EHD4, EIF1, EIF2A, EIF2B1, EIF2S1, EIF2S3, EIF3A, EIF3F, EIF3I, EIF4A1, EIF4A2, EIF4A3, EIF4B, EIF4G2, EIF4G3, EIF4H, EIF5, EIF5A, EIF6, ELANE, ELAVL1, ELN, ELOB, EMD, EMILIN1, EMILIN2, EML2, EML3, ENAH, ENAM, ENDOD1, ENG, ENO1, ENO2, ENOPH1, ENPP1, ENPP2, EPB41L2, EPDR1, EPHX1, EPPK1, EPRS1, EPS15L1, EPS8L1, ERBIN, ERC2, ERH, ERI1, ERLIN2, ERO1A, ERP29, ERP44, ESD, ESYT1, ESYT2, ETF1, ETFA, ETFB, EXOC3, EXT1, EYS, EZR, F10, F11, F12, F13A1, F13B, F2, F9, FABP1, FABP3, FABP4, FABP5, FAH, FAM135A, FAM180A, FAM50B, FANCA, FANK1, FARSB, FASN, FAU, FBLIM1, FBLN1, FBLN2, FBLN5, FBN1, FCGBP, FCGR3A, FDPS, FERMT2, FERMT3, FGA, FGB, FGG, FGL2, FH, FHL1, FHL2, FHL3, FHL5, FIGNL1, FILIP1L, FIS1, FKBP1A, FKBP2, FKBP3, FKBP4, FKBP5, FKBP9, FLAD1, FLII, FLNA, FLNB, FLNC, FLOT1, FLOT2, FMOD, FN1, FN3K, FOXL1, FRMD6, FRZB, FSCN1, FSIP2, FSTL1, FTH1, FUBP1, FUCA1, FURIN, G6PD, GAA, GALM, GANAB, GAPDH, GAPDHS, GARS1, GART, GAS6, GASK1B, GATD3, GBA1, GBE1, GBP1, GC, GCA, GCLC, GDI1, GDI2, GFPT1, GFUS, GGT5, GJA1, GLDC, GLIPR2, GLO1, GLOD4, GLRX, GLS, GLUD1, GM2A, GMFG, GNA11, GNA13, GNAI2, GNAI3, GNAQ, GNB1, GNB2, GNB4, GNG12, GNPDA1, GNPTAB, GOLM1, GOT1, GOT2, GPBP1L1, GPC4, GPC6, GPD1L, GPI, GPM6A, GPNMB, GPX1, GPX3, GPX4, GRB2, GRB7, GRHPR, GSN, GSR, GSS, GSTM2, GSTM3, GSTO1, GSTP1, GSTT1, GUK1, GULP1, GYG1, H1-0, H1-5, H2AC21, H3-3A, HAAO, HABP2, HADH, HADHA, HADHB, HAGH, HAPLN1, HAPLN3, HARS2, HBA1, HBB, HBD, HBZ, HDGF, HDGFL3, HDHD2, HDLBP, HEBP1, HEBP2, HEXA, HEXB, HIBADH, HIBCH, HINT1, HK1, HKDC1, HLA-DRA, HLCS, HMCN1, HMGB2, HMGCS2, HNRNPA1, HNRNPA2B1, HNRNPA3, HNRNPAB, HNRNPC, HNRNPD, HNRNPF, HNRNPH3, HNRNPK, HNRNPL, HNRNPM, HNRNPR, HNRNPU, HNRNPUL2, HP, HP1BP3, HPR, HPRT1, HPX, HRG, HSD17B10, HSD17B12, HSD17B3, HSD17B4, HSF1, HSP90AA1, HSP90AB1, HSP90B1, HSPA2, HSPA4, HSPA4L, HSPA5, HSPA8, HSPA9, HSPB1, HSPB6, HSPB7, HSPB8, HSPD1, HSPE1, HSPG2, HTR3C, HTRA1, HYOU1, IAH1, IARS1, IARS2, IDH1, IDH2, IDH3A, IDNK, IER5, IFT46, IGDCC3, IGF2, IGFALS, IGFBP2, IGFBP3, IGFBP5, IGFBP6, IGFBP7, IGLL1, IGLL5, IL12RB1, IL1RAPL1, IL33R, IL34, IL4I1, ILF2, ILK, IMMT, IMPA1, IMPDH2, IMPG1, INF2, INKA1, IPO5, IPO7, IPO9, IQGAP1, IRAG1, IRGC, ISLR, ISYNA1, ITGA1, ITGA11, ITGA3, ITGA5, ITGA7, ITGA8, ITGAV, ITGB1, ITGB2, ITGB3, ITGB5, ITIH1, ITIH2, ITIH3, ITIH4, ITIH5, ITM2B, ITPR1, IVD, IVNS1ABP, JCHAIN, JMY, KANK2, KANSL3, KAT6B, KAT8, KCNF1, KCTD12, KHSRP, KIF26B, KIF2A, KIF5B, KLB, KLC1, KLF10, KLKB1, KMT5C, KNG1, KNTC1, KPNB1, KREMEN2, KRT1, KRT10, KRT18, KRT19, KRT2, KRT7, KRT73, KRT77, KRT8, KRT9, KSR2, KTN1, KY, LACTB2, LAMA2, LAMA4, LAMA5, LAMB1, LAMB2, LAMC1, LAMP1, LAMP2, LAMTOR1, LAMTOR3, LANCL1, LAP3, LASP1, LBP, LBX1, LCA5L, LCP1, LDB3, LDHA, LDHAL6A, LDHB, LDLR, LECT2, LEFTY2, LEMD2, LETM1, LGALS1, LGALS3, LGALS3BP, LHPP, LIMS1, LIMS2, LMAN2, LMCD1, LMNA, LMNB1, LMNB2, LMOD1, LOXL1, LPA, LPCAT2, LPP, LRG1, LRP1, LRP12, LRP6, LRPAP1, LRRC47, LRRC59, LRRC72, LRRC9, LSM3, LSM6, LSM7, LSM8, LTA4H, LTBP1, LTBP2, LTBP4, LTF, LUM, LXN, LYPLA1, LYST, LYZ, LZIC, LZTR1, MACF1, MACROH2A1, MAGEE1, MAGEH1, MAMDC2, MAOA, MAOB, MAP1B, MAP3K20, MAP4, MAPK1, MAPK10, MAPRE1, MARCKS, MAST3, MAT2B, MB, MCAM, MCEMP1, MDFIC, MDH1, MDH2, ME1, ME2, MECP2, MEGF6, MESD, METRNL, METTL25, MFAP2, MFAP4, MFAP5, MFGE8, MGP, MGST3, MIF, MINPP1, MLH1, MLKL, MMP2, MMP9, MMRN1, MOCS2, MOS, MPDZ, MPO, MPST, MRC2, MSN, MSRB3, MST1, MT-CO2, MTCL2, MTHFD1, MTPN, MVP, MYADM, MYCBP2, MYDGF, MYH10, MYH11, MYH13, MYH14, MYH2, MYH9, MYL6, MYL6B, MYL9, MYLK, MYO18A, MYO1C, MYO1D, MYO5B, MYOF, MYOM2, MYOM3, NAA15, NAGK, NAMPT, NAP1L1, NAP1L4, NAPA, NAPG, NAPRT, NARS1, NASP, NAV1, NAV2, NAXE, NCKAP1, NCOA1, NDRG1, NDRG3, NDUFA10, NDUFA13, NDUFA5, NDUFA6, NDUFB11, NDUFB4, NDUFS1, NDUFS3, NDUFS8, NDUFV2, NECAP2, NEDD8, NEGR1, NENF, NEXN, NHERF1, NHSL1, NIBAN1, NID1, NID2, NIT2, NKX1-2, NLRC4, NME1, NNMT, NOLC1, NOTCH3, NPC2, NPEPPS, NPM1, NPNT, NPTN, NQO2, NRAP, NSF, NSFL1C, NSMCE3, NT5E, NUCB1, NUCB2, NUCKS1, NUCLEOLIN, NUDC, NUDT2, NUDT5, NUTF2, OAF, OAT, OBSCN, OGDH, OGN, OLA1, OLFM1, OLFML1, OLFML3, OMD, OPTN, OR10T2, OR4C3, OR51Q1, OR56B4, ORM1, ORM2, OSTF1, OTUB1, OXCT1, OXSR1, P4HB, PA2G4, PACSIN2, PAFAH1B1, PAFAH1B2, PAFAH1B3, PAICS, PALLD, PARK7, PARVA, PAWR, PBXIP1, PCBD1, PCBP1, PCBP2, PCDHB14, PCMT1, PCOLCE, PCOLCE2, PCYOX1, PCYT2, PDAP1, PDCD10, PDCD5, PDCD6, PDCD6IP, PDCD7, PDGFC, PDHA1, PDHB, PDIA2, PDIA3, PDIA4, PDIA5, PDIA6, PDLIM1, PDLIM2, PDLIM3, PDLIM4, PDLIM5, PDLIM7, PDS5A, PDXK, PEA15, PEBP1, PEF1, PEPD, PF4, PFDN1, PFDN2, PFDN5, PFKL, PFKM, PFKP, PFN1, PFN2, PGAM1, PGD, PGK1, PGK2, PGLS, PGLYRP2, PGM1, PGM2, PGM3, PGM5, PGP, PGRMC1, PHB1, PHB2, PHGDH, PHPT1, PI4KA, PIK3C3, PIMREG, PITHD1, PITPNB, PITRM1, PKD2, PKM, PKP4, PLA2G2A, PLAUR, PLCD1, PLCH1, PLD3, PLEC, PLG, PLIN1, PLIN3, PLOD1, PLP2, PLPBP, PLS3, PLTP, PLXDC2, PLXNB2, PNP, PODN, POLD1, PON1, POSTN, POTEF, POTEI, POTEJ, PPA1, PPA2, PPBP, PPCS, PPFIBP1, PPIA, PPIB, PPIC, PPM1F, PPME1, PPP1CB, PPP1CC, PPP1R12A, PPP1R12B, PPP1R14A, PPP1R7, PPP2R1A, PPP6R3, PPT1, PRAF2, PRDX1, PRDX2, PRDX3, PRDX4, PRDX5, PRDX6, PRELP, PRKACA, PRKACB, PRKAR1A, PRKAR2A, PRKCB, PRKCSH, PRKG1, PROC, PROS1, PROX2, PRP4K, PRPS1, PRR36, PRSS23, PRTG, PRTN3, PRXL2A, PSAP, PSIP1, PSMA1, PSMA2, PSMA3, PSMA4, PSMA5, PSMA6, PSMA7, PSMB1, PSMB2, PSMB3, PSMB4, PSMB5, PSMB6, PSMB7, PSMB8, PSMB9, PSMC1, PSMC2, PSMC3, PSMC4, PSMC5, PSMC6, PSMD1, PSMD11, PSMD12, PSMD13, PSMD14, PSMD2, PSMD3, PSMD5, PSMD6, PSMD7, PSMD9, PSME1, PSME2, PSMF1, PTBP1, PTGES3, PTGIS, PTGR1, PTK2, PTMA, PTMS, PTPA, PTPN11, PTPN13, PTPN4, PURA, PUS10, PXDN, PYGB, PYGL, PZP, QARS1, QDPR, QSOX1, QTRT1, RAB10, RAB11B, RAB14, RAB18, RAB21, RAB23, RAB2A, RAB35, RAB41, RAB5B, RAB5C, RAB7A, RAC1, RAC3, RACK1, RAD18, RAD23A, RAD23B, RALY, RAN, RANBP1, RAP1A, RAP1GDS1, RARRES2, RBBP8NL, RBCK1, RBMX, RBP1, RBP4, RBPMS, RBX1, RCN1, RCN3, RDX, RECQL, REEP5, REEP6, RFTN1, RGS22, RHBDF1, RHOA, RHOB, RHOC, RHOG, RIC8A, RIF1, RILPL1, RINT1, RNASE1, RNASE4, RNF31, RNH1, RNPEP, RPL10, RPL10A, RPL11, RPL12, RPL13, RPL14, RPL15, RPL17, RPL18, RPL18A, RPL22, RPL23, RPL23A, RPL24, RPL27, RPL27A, RPL28, RPL29, RPL3, RPL30, RPL31, RPL34, RPL35, RPL38, RPL4, RPL5, RPL6, RPL7, RPL7A, RPL8, RPL9, RPLP0, RPLP1, RPLP2, RPN1, RPN2, RPS10, RPS11, RPS12, RPS13, RPS14, RPS15A, RPS16, RPS18, RPS19, RPS2, RPS20, RPS21, RPS23, RPS24, RPS25, RPS27L, RPS28, RPS3, RPS3A, RPS4X, RPS5, RPS6, RPS6KA2, RPS6KA3, RPS7, RPS8, RPS9, RPSA, RRAD, RRAS, RRBP1, RSAD2, RSU1, RTCB, RTN4, RTRAF, RUNDC3A, RUVBL1, RUVBL2, S100A11, S100A13, S100A16, S100A4, S100A6, S100A8, SAA1, SAMHD1, SAMM50, SARS1, SAXO6, SBDS, SBSPON, SCARB2, SCN8A, SCP2, SCRN1, SCUBE3, SCYL2, SDHA, SDHB, SEC13, SEC14L5, SEC22B, SEC23A, SEC31A, SELENBP1, SELENOM, SELENOP, SEMA3B, SEMA5B, SERBP1, SERPINA1, SERPINA10, SERPINA3, SERPINA4, SERPINA5, SERPINA6, SERPINA7, SERPINB1, SERPINB6, SERPINC1, SERPIND1, SERPINE2, SERPINF1, SERPINF2, SERPING1, SERPINH1, SETD1B, SF3B6, SFPQ, SFRP1, SFXN3, SGCD, SH3BGRL, SH3BGRL3, SH3BP5, SH3GLB1, SH3GLB2, SH3RF2, SHMT1, SIN3B, SKP1, SLC22A17, SLC25A1, SLC25A11, SLC25A12, SLC25A24, SLC25A3, SLC25A4, SLC25A5, SLC27A2, SLC27A3, SLC2A1, SLC2A12, SLC30A10, SLC3A2, SLC4A1, SLC7A6, SLC9A5, SLC9A8, SLMAP, SLPI, SLX4, SMARCA5, SMOC2, SMTN, SNCA, SNCG, SND1, SNRNP200, SNRPD1, SNRPD2, SNRPD3, SNTB2, SNX1, SNX12, SNX18, SNX2, SNX29, SNX3, SNX6, SNX9, SOD1, SOD2, SOD3, SON, SORBS1, SORBS2, SORBS3, SORD, SOST, SOX6, SPARC, SPARCL1, SPCS2, SPCS3, SPON1, SPR, SPTA1, SPTAN1, SPTB, SPTBN1, SQOR, SREBF2, SRFBP1, SRGAP3, SRI, SRM, SRP9, SRPX, SRRT, SRSF1, SRSF3, SRSF7, SSB, SSBP1, SSR1, SSR4, SSTR2, ST3GAL6, STAB1, STAMBP, STAT1, STAT6, STIP1, STK25, STK31, STN1, STOM, STT3A, STX7, STXBP3, SUCLA2, SUCLG1, SUCLG2, SULF1, SUMF2, SUN2, SUSD2, SUSD5, SVIL, SYNCRIP, SYNE1, SYNM, SYNPO, SYNPO2, SYPL1, TAGLN, TAGLN2, TALDO1, TARDBP, TARS1, TARS2, TASOR2, TAX1BP3, TBC1D5, TBCA, TBCB, TCP1, TENT2, TES, TF, TFEB, TFG, TGFB1, TGFB1I1, TGFBI, TGM2, TH, THBS1, THBS2, THOP1, THSD1, THSD4, THTPA, THY1, TIMP1, TIMP2, TIMP3, TINAGL1, TJP2, TKT, TLE7, TLN1, TLN2, TMC3, TMCC2, TMED7, TMEM109, TMEM198, TMEM214, TMEM33, TMEM43, TMEM67, TMOD1, TMSB4X, TMT1A, TNC, TNFRSF11B, TNFSF13, TNN, TNPO1, TNPO2, TNRC6C, TNS1, TNS2, TNXB, TOLLIP, TOM1, TOM1L2, TOR1AIP1, TPD52L2, TPI1, TPM1, TPM2, TPM3, TPM4, TPP1, TPP2, TPT1, TRIM38, TRIOBP, TRIP6, TSG101, TSN, TTN, TTR, TTYH2, TUBA4A, TUBB, TUBB1, TUBB2A, TUBB4A, TUBB4B, TUBB6, TUFM, TUT7, TWF1, TWF2, TXN, TXNDC12, TXNDC17, TXNDC5, TXNL1, TXNRD1, TYMP, TYRP1, U2AF2, UAP1, UBA1, UBAP2L, UBE2I, UBE2K, UBE2L3, UBE2M, UBE2N, UBE2O, UBE2V1, UBL5, UBR4, UCHL1, UFC1, UFL1, UFM1, UGDH, UGGT1, UGP2, UNC45A, UQCR10, UQCRC1, UQCRC2, UQCRH, USO1, USP14, USP15, USP17L13, USP17L18, USP17L19, USP17L20, USP17L22, USP5, UTP14A, VAPA, VASP, VAT1, VCAN, VCL, VCP, VDAC1, VDAC2, VDAC3, VILL, VIM, VIRMA, VPS11, VPS29, VPS35, VPS4B, VTN, VWA1, VWA3A, VWA3B, WASHC1, WASHC4, WBP11, WDR1, WDR76, WDR82, WDR83OS, WRAP73, WTIP, XDH, XPO1, XRCC5, XRCC6, XRN1, YAP1, YKT6, YPEL1, YWHAB, YWHAE, YWHAG, YWHAH, YWHAQ, YWHAZ, ZBTB21, ZC2HC1C, ZMYND8, ZNF350, ZNF385A, ZNF479, ZNF507, ZNF597, ZSCAN9, ZSWIM9, ZYX
Column: main.nxml--Gene

Paper: PMC8914561
